Paper: PMC8371260 (part 2 of 3)
Source: Rummagene, which extracts columns of genes from supplementary tables. Genes are given as human symbols even where the study used another organism, and not in the table's order.

Column: NIHMS1727190-supplement-2.xls-Downregulated_in_MUT-Supplementary_Table_S1_Significantly_upregulated_and_downregulated_genes_in_UWB1_289_BRCA1mut_and_BRCA1wt_cell_lines
Caption: were effectively suppressed by forced expression of BRCA1WT (Figures 1B, 1C, S1A, and S1B; **Tables S1**)
Genes (1037): ADAMTSL1, SNX2, CCNB1, GAB1, RIOK2, ATP5MG, SNX24, SLC34A2, FBLN2, HOXA13, TCOF1, RUNX3, KCTD12, AFF4, MICB, NLRP1, RASD1, UPK3B, MAMSTR, ENTREP2, TMEM97, TRIM58, ZFYVE9, C1orf198, S100A10, CDH6, GLP2R, MAGEA11, FLT1, BTNL9, SSX1, PGM2L1, GATA3, FADS2, LAMTOR4, COL12A1, DLX3, MAPK10, MUC15, SIPA1L2, BRINP1, CYP4B1, BAIAP2, CRELD1, CILP, MFAP5, PERP, GNA14, LTK, SLC27A6, MYSM1, SLC2A14, SLC16A14, ATP5IF1, ERVV-1, PPFIA3, TPK1, DENND2A, NFYC, ERP27, LTBP1, TXNDC16, TMEM45A, LIMCH1, OSR2, EPB41L2, SERBP1, CXCR4, MGAT1, CUX1, DDX39B, MYORG, TMPRSS13, ITPR3, CAP1, ITGB5, LMNB1, TCF7L1, RTBDN, TBC1D15, EFNA5, DAPK1, CDKN2D, KLF11, KLHL13, RUSC2, CCNY, LPIN1, ARHGAP24, NDUFS5, AJAP1, POR, CSAG1, SORCS2, ADAMTS8, ANKS1A, RESF1, MT-ND5, POU5F1, LIX1, PRDX1, SRA1, FAM53C, FADS3, LPL, DOCK8, NAALADL2, SULT1E1, WDR87, JAK1, FBXO42, ANKRD29, FAXC, AUTS2, JADE2, SERPINA1, CNKSR3, RAB4A, TRIM26, ADGRL2, ADCY9, ESR2, MAP3K20, IDI1, ASAP3, SELENBP1, BLVRA, SEPTIN5, MT-ND6, TRIM41, SPRY1, NELFE, GABRG3, ZNF492, REEP2, SLIT3, PFKFB4, SLC23A1, KIFC1, PALMD, MTUS1, ZSCAN31, UBE2QL1, MYH14, CANX, ZNF560, DMRT3, KIAA0319, SLC48A1, DIP2C, MEIOB, TAFA4, KCNK6, GFPT1, IVL, ANOS1, BPIFA2, DHCR24, PIEZO2, CRYBG2, NDST1, ADAMTS16, JUP, PRXL2B, BARX2, PRRC1, TNNT2, CLMN, F2R, RNF168, NPR1, FOXD1, SCML2, CDS1, FOLR1, TEX36, FSTL1, MAPK8IP1, JPT1, LRRC42, PREX2, CAST, H3C4, BLTP3A, SLC39A7, ZFP62, MYBPC2, CDYL, ZNF608, SKIC3, FAM181B, DELE1, SOD3, SOX11, QRFPR, RASGEF1A, RIMS1, SECTM1, CREB3L2, LZTR1, CD14, GAMT, KCNIP3, SLC1A1, TEAD2, CD151, SC5D, TMCC2, HS6ST1, LLGL2, ENC1, PEG10, COA7, PTMS, DHCR7, BMP7, REEP5, MT-ATP6, PRKAA2, PTGER2, ADCY2, TCF24, PEF1, MTX3, A4GALT, PPME1, GFRA3, ZNF850, DNM2, FBXW10, PRDM6, GGH, NPM1, ANG, NCS1, GDF15, ITGB2, PGM1, EFHD1, MELK, UBAP1, IGSF3, MSMO1, AMOTL1, RIPPLY2, UBASH3B, QPRT, ACKR2, FRY, CCNI2, PCDHA12, SCD5, ZNF300, SNRPC, DHX29, TMEM25, GLI2, KGD4, MPRIP, PRKCH, PLLP, ACAT2, PELO, PRUNE2, CDX2, FOXD3, DSP, IGFBP7, SZRD1, HOXD10, LPIN3, C8orf34, ERMP1, ADAMTS14, THRB, ERGIC1, FGD3, LMX1A, NKX1-2, ANXA9, RIMS3, SREK1, SLC16A12, ZNF354A, TNNC1, TMED9, MICA, SREBF2, GGT7, SLC2A3, RHOBTB3, CEP128, LEMD2, SMR3B, CCND3, TMPRSS2, ARNT2, DDX43, PTGER3, PCDH19, MKRN2, HLA-F, BRPF1, KHDRBS2, ARHGEF37, TIMP3, NEGR1, DCP2, RAB39A, TMEM178A, NECTIN1, TMCC3, VDAC1, HAPLN1, WDR46, ASB2, MITF, HLA-DMB, NUDT3, CNTN4, ANO2, RGMA, EPB41L3, KCNK13, WDR55, SLC5A12, NDUFA2, TMEM167A, SEPTIN8, SLC25A13, S100A2, LMAN2, CYGB, OPRPN, PSG4, SLC22A2, PPP1R11, SLC35A3, RAB32, ABHD15, EGR1, KCNH5, ACSL1, UBE4B, MAPK13, MT-ATP8, OCLN, HEYL, SEMA4F, HOXA9, FGFR3, MTCL2, NRG1, CRHR1, TMEM205, ELFN2, CPT1A, TEX15, TTC39B, MSX2, OXTR, PLAAT3, ECHDC2, ZXDA, IFI27L1, ZBTB40, MAPT, PHYHIPL, WDR41, NPBWR1, CELF4, TLL1, ZNF714, ACKR3, APLP1, SFT2D2, TESC, SSX2B, WDR20, MFGE8, STX11, AK4, CSRP2, FBLN5, CELF5, LGR4, FAT3, VAX1, TRPC1, KLHL33, CYB5A, APBB3, GRHPR, ANK1, TMTC1, RBBP8NL, PHLDA3, POLR1E, ISM2, EZR, LHFPL7, TPH2, IFT25, MACIR, ALDH4A1, FBXO44, MINDY2, P2RY8, RGP1, AKIRIN1, WNT5B, RASIP1, GNB2, ZDHHC18, SULF1, ATF6B, BARHL2, PRRC2A, SYBU, ZFP30, RPE65, SH3GLB2, MT-CYB, CERK, CLINT1, SLC22A3, MUSTN1, DCLK2, SLC22A31, ATP6V0E1, GFPT2, GSTA2, GYPC, KCNJ12, TNFSF9, UBE2D2, TSHR, DVL2, MAGEA1, G6PD, GLO1, SSU72, SERAC1, SLC25A33, PCSK9, TRIM45, SLC7A8, AFF1, TRHDE, TJP3, AMPH, CNPPD1, RRAGA, KLF12, TKT, ZBTB22, MAP4K3, IL1R2, SGIP1, CSPG5, SUSD5, NID2, TUBB2A, ZNF354C, PBX4, SSX7, PLEKHA7, GLUL, SLC8A1, KCNIP1, ARC, LDLRAP1, PPL, ARHGAP31, SGSM1, ENO1, CREB5, SLC39A8, GRK6, OGFRL1, STK17A, CUTA, ID4, MVD, CYP26B1, LPAR1, NASP, HES2, CCDC3, PRSS22, FAT2, BIN1, SAR1B, ENAH, TMEM14A, FGF12, SNAPC3, FCHSD1, DYNC1H1, GPR161, DMRT2, FBN3, SPOCK2, GALNT13, FLT4, TGFBR2, RIC1, CAPZB, PTGES, NRN1, TMEM161B, DFFA, HOMER1, ZNF716, GALNT4, ADGRV1, NFIB, OGG1, AKR1A1, GADL1, NELL2, DDX11, SERINC2, KANK3, KIT, PASD1, SAMD5, B3GNT3, DCTN4, SPMIP8, GBP1, ANKRD34C, MLXIPL, E2F2, CDC6, MTREX, MID1, SEC13, COL4A4, CLDN6, ADAM12, BRCA1, SLC35A4, LRRC38, EPHA10, PPP1R16B, TCF19, RAPGEF3, CNN1, MIER3, PTF1A, DERL3, UPK2, FBN2, MGST3, LIMS2, HTRA3, NELL1, VGLL4, SRI, MKRN3, MAPK9, NCOA7, CTDSP1, CYP8B1, GPR160, CERS4, LOXL2, ARPC4, PNKD, SHISA2, DMXL1, GYG2, PFDN6, NRXN3, GABBR1, PPP4R4, PON3, TWSG1, SRP19, IL10RA, C6orf15, APBA1, IGFN1, IK, STIM1, CPEB4, THEM6, EHMT2, TAOK3, RBP1, MNMIP1, GORASP1, PER3, WIPF1, NCOA3, ABLIM1, DUSP1, PRRT3, ACSS2, FHDC1, NPR3, RPS6, PRCP, ACOT7, SVIL, CYB5B, GALNT17, PTGR1, MDM2, TRAK1, ADAMTS12, PJA2, TFAP2A, ZFP28, WWC2, EMP2, TCHH, TUBB, IL17RC, ZNF469, FGF9, CCNG1, USP48, ZMYND11, TBC1D9B, SEMA5B, HINT1, FLRT2, ABCA4, H1-5, SERINC5, AMIGO2, NTN1, KAZN, CUL2, RAB25, AP3B1, NOTUM, ST8SIA2, GNAQ, GBA2, TMEM94, LYPLA2, SLITRK4, GSTP1, GALR2, CITED2, ZFAND3, TMEM132D, PFKFB3, PRR16, GPR45, KLRG2, MAGED1, CEP78, ARL4D, RDX, HEXIM1, MVK, MAGEA6, INSR, GRIN1, SYN3, FHL2, GRHL1, ANKS1B, APLP2, KIAA1191, ZNF677, YIF1B, MAPK14, UPF3B, FCHO2, RUSC1, DOC2A, NETO1, GPD2, SCNN1A, ABHD12, SH3GL3, TFAP2E, RIMS4, RAB11FIP3, EDIL3, BHMT2, TRIM7, TGFB2, ENTPD3, PIMREG, PRTG, ILRUN, GGTLC2, NYAP2, RYR1, DSC3, TMEM54, PCDH8, VGLL2, NEU1, RNF8, RS1, MRPL37, TNFSF4, ABLIM2, PRPF38A, IL18, HSD17B4, KRT17, STT3B, GRHL3, YIPF5, SQLE, ABLIM3, SETBP1, LITAF, WTIP, NPFFR2, KIF3A, CDC50A, LNPEP, COLEC12, PCDH7, TMC3, SLC38A9, TMPRSS4, ABCA8, ERVV-2, KIF13A, RACK1, RALY, HEY2, FNBP1, ADM5, PPP1R14A, PDE3A, OCA2, STXBP1, GJA3, RERE, ZNF436, SPX, KIF20A, MS4A12, SERTM1, H1-6, AARD, EYA2, PCARE, HSPA4, DNAJC6, DTX4, TPRG1L, TCEA3, RPS23, CCDC8, SVEP1, SEMA6A, CEP164, EOMES, DEPDC1B, NHSL3, L1CAM, IGFBP5, LTBP4, FOXO6, WWC1, KLHDC3, TAF11, GINS1, TUBB2B, CCSAP, AKR7A2, PRRG3, RGS9BP, MACROH2A1, GRIN2D, MARCHF3, MAGEA3, PPARGC1A, MTHFR, C6orf47, ZNF114, LSS, WNT5A, SLC6A9, NDC1, MAPK3, TUB, SETD5, FER, CDH15, TGFBR3, BMPER, MANEAL, SYNE2, NPAS1, FGFR4, CREB3, SLC25A25, UQCRQ, CSRP1, ATG12, CKMT1B, FBXO2, OOEP, TINAGL1, PTPRF, CBX6, ACLY, ITIH5, LMTK3, LARP1B, DUSP3, ALPK2, GLMN, LAMA1, SLC29A2, KIF5B, ADRA1B, TMPRSS6, DUSP4, GLRX, TRIM2, CD70, EBP, LMCD1, MLF2, NEURL1, ALPI, AGPAT1, GLB1L3, KREMEN1, SYT17, ATP5MJ, GDA, PLS1, MFAP3, PDE9A, SGTB, NMUR1, MYL9, TM4SF19, LHFPL2, NKX2-3, IL36RN, PIERCE2, KIAA1549L, CNOT6, SEC24A, JCAD, PPFIBP1, UPK1A, TMEM200B, NR6A1, TMBIM1, PDZRN3, CD9, TEAD3, PTPRD, CYBRD1, SCEL, MTCH1, DENND2C, RMND5B, NR2F1, CTNNA1, DNMT3B, FAT1, DCLK3, NBL1, DAXX, SYTL3, BMP6, SDC1, PREX1, NRM, PALLD, EPB41L4B, SLC44A2, HNRNPA0, LYPD3, KCNK2, TLN1, MT-CO3, RASGRF2, LONRF2, OTULIN, PPP2R2C, GRIA3, EPAS1, TMEM125, RTKN2, ERG28, UPP1, REP15, HK2, SLC20A2, NCKAP5, HAUS6, ULK4, RPS18, FUT1, HYOU1, TMEM222, ARHGEF17, LRRN1, CLSPN, TRAM1, STARD4, TMED7, SLC6A11, FILIP1, VGLL1, RGS14, RNF130, M1AP, TRIM36, PCBD1, LYSMD3, ESR1, GGT6, PALM3, MUC4, RPS14, PDLIM1, ARL8B, ZNF365, PDE8B, PANK3, SNRNP48, HCK, SPOPL, PRDX2, UBE2B, CLIC5, UNC13B, CCNA1, FBLN1, EPB41L5, ALPP, ST6GALNAC6, MAGEA12, MGST1, GPR15LG, CMTM8, RASGEF1C, HMGCR, PDPN, C7orf57, ARHGAP26, SEMA3F, GBX2, ADGRG5, ELOVL7, PTK7, TFCP2L1, WT1, RNF14, TMEM130, FLOT1, IL22RA1, ACTG1, SLC12A2, SLC2A10, TPO, CCDC88C, ATP6V0B, NTN5, CRYAB, SLC16A13, EPHX1, BICD1, GMNN, GPR27, GM2A, CAVIN2, CEP85, PHETA2, NXPH2, ACO1, IGFBPL1, ECHDC3, COL9A2, FAM13B, SLC25A46, FOXL1, LHPP, CAPN9, CYFIP2, CRABP1, FAAH, CPPED1, RAB20, LRRFIP2, RIMKLA, TBCA, TPM1, CTDSPL, HMGN3, RGS7, KCNA7, PI16, ZNF346, TSPAN17, ADAP2, CCDC149, ANTXRL, HARS1, EMILIN3, BLVRB, GREB1L, MOB3B, MYEOV, SLC1A4, SND1, DDAH2, EPM2AIP1, ADRA2A, DIAPH1, SGMS1, DMD, IRS1, C1QTNF2, C5orf24, PYGB, MKNK1, YBX2, KCNC3, MPZL1, BAG6, BST2, DHX16, TAL1, HOXD11, JHY, RAI2

Column: NIHMS1727190-supplement-2.xls-Downregulated_in_MUT-Unnamed_1
Caption: were effectively suppressed by forced expression of BRCA1WT (Figures 1B, 1C, S1A, and S1B; **Tables S1**)
Genes (1029): LHFPL7, SREBF2, DAPK1, EHMT2, MITF, TRAK1, SCEL, REEP5, SCNN1A, GLRX, NR2F1, RIMS1, PANK3, PI16, STT3B, CLSPN, CSPG5, PDZRN3, TMEM14A, HS6ST1, KIF5B, ARHGAP26, SLC1A4, KRT17, GFRA3, DSP, LYSMD3, RAB11FIP3, COLEC12, CD14, RUSC1, FBXW10, EPB41L2, MYH14, SPRY1, H3C4, SGTB, KCNC3, DUSP1, RTKN2, NEURL1, OCLN, RNF14, TMEM167A, PDLIM1, FOXO6, SEC13, GGT7, PPP1R14A, AK4, WT1, TCOF1, CYGB, BPIFA2, PTF1A, KCNIP3, DHX16, CD151, MACIR, NLRP1, WDR41, NFIB, SHISA2, ACSL1, CDC50A, LHFPL2, TMC3, NMUR1, HARS1, ATP6V0B, PRKCH, SERINC5, MUC15, GPR161, TMEM205, SEMA3F, MAPK3, COL12A1, SLC16A13, CNPPD1, GALNT17, TGFBR2, MAGEA11, PCDH7, GNB2, LZTR1, PSG4, SLC39A8, RIMS3, ERGIC1, LPAR1, PIMREG, GRHL3, RIMKLA, CAP1, ALDH4A1, STXBP1, SGMS1, ARL8B, KCNK2, THEM6, PRDX1, MTCL2, PPL, ATG12, MNMIP1, CCNA1, TBC1D9B, NPFFR2, EMILIN3, TPO, SRP19, SERPINA1, TLL1, PCDHA12, RBP1, BAG6, WDR55, FHDC1, CCDC8, SSX7, SYBU, LMX1A, NRM, ZNF114, RASGEF1A, IFI27L1, VGLL1, PDPN, TRIM36, IDI1, PEF1, LAMA1, SIPA1L2, NPR3, MAGEA1, ABCA4, SULT1E1, GNAQ, ELOVL7, ADAMTS12, ATP5MG, BMP6, LYPLA2, RIC1, RAI2, BMP7, PEG10, DHCR7, DAXX, ECHDC3, ARHGAP24, RIPPLY2, OXTR, DENND2C, RGS14, OGG1, LIX1, ZNF300, THRB, LMTK3, FAM181B, SPOCK2, SQLE, SEMA6A, GORASP1, RDX, FAT3, ACO1, HMGN3, SND1, MUC4, DCP2, ADCY9, USP48, PRTG, CELF5, PCDH19, FBXO2, ADAMTS8, PRXL2B, LOXL2, SPMIP8, MAGEA12, CTDSPL, LSS, TMEM97, SC5D, TPH2, RNF8, FILIP1, DDX39B, SETBP1, DTX4, TMCC3, LRRFIP2, WDR87, EGR1, TIMP3, PFKFB4, C6orf47, IVL, NTN5, TUBB, MYEOV, TUB, SLC25A13, TMEM200B, ADRA2A, GFPT1, FLRT2, ZNF365, PRRC2A, MACROH2A1, NCKAP5, TCF24, ADM5, LPIN1, SLC16A14, TUBB2B, ARHGEF37, EFHD1, LMCD1, ERVV-2, ACSS2, BLVRA, MYSM1, SLC25A46, RPE65, ASAP3, AKR7A2, DNM2, OPRPN, WNT5A, CCDC88C, C1orf198, KLHL33, KAZN, PPP2R2C, CERK, GPR15LG, PTGER2, DHX29, WTIP, MVK, MTREX, PLEKHA7, FNBP1, LPL, DFFA, RIMS4, CCDC149, GMNN, EDIL3, TMPRSS13, SLC44A2, SLC35A4, UPK1A, GPD2, IRS1, CLMN, ENTPD3, SKIC3, CNOT6, FSTL1, RBBP8NL, SERAC1, RESF1, TAL1, RUNX3, DUSP4, ITGB5, CEP128, NTN1, FGF9, FRY, PPP1R11, TMEM94, RMND5B, ACKR2, PTGR1, FBXO44, GLB1L3, ACTG1, POLR1E, SSU72, PFDN6, TFAP2E, GAMT, JHY, LRRN1, RPS23, CCNB1, DCLK3, EPHA10, C6orf15, AP3B1, SEPTIN8, CNKSR3, TRIM58, CDYL, NELL1, CELF4, CCNI2, MICB, GINS1, LHPP, MAGEA6, HMGCR, MPZL1, LTK, CLINT1, RAB20, E2F2, SLC25A33, EBP, DELE1, RGS9BP, STIM1, ENO1, CRYAB, CPPED1, SREK1, PERP, TMPRSS4, HOXA13, S100A10, GRHL1, GGT6, BAIAP2, MTUS1, TAFA4, GLO1, CPEB4, PJA2, MLF2, IL22RA1, PELO, SNRNP48, AARD, SOX11, GM2A, CSAG1, TRPC1, ZXDA, SH3GLB2, MIER3, PALM3, GDF15, TXNDC16, ST6GALNAC6, TMEM130, TPM1, DYNC1H1, MAP4K3, SETD5, FBN2, TPK1, KIAA0319, MINDY2, ERP27, UBE4B, ZNF354C, WDR46, KCNK6, WNT5B, ANXA9, PREX1, AFF4, TEX15, MDM2, FHL2, HLA-DMB, SYN3, FADS3, FBN3, PALMD, NCOA7, TMED9, IGFN1, KIAA1191, KIFC1, KLRG2, CCNY, KREMEN1, TFCP2L1, DENND2A, CREB3L2, DDX43, JAK1, FLOT1, SLC29A2, MICA, PGM2L1, CRELD1, AUTS2, CAVIN2, TRIM45, LIMS2, MYBPC2, SLC48A1, EPM2AIP1, PTGER3, CD70, OOEP, MVD, NPAS1, RPS6, PLAAT3, AMPH, MFAP5, LYPD3, GLUL, PRRG3, TMEM25, CNTN4, ENTREP2, GSTA2, GYG2, CDKN2D, TRIM41, KCNK13, CCND3, NDUFA2, GYPC, PRR16, GSTP1, GADL1, SH3GL3, SLC27A6, EPAS1, ATF6B, ITPR3, TCF19, SELENBP1, DHCR24, CDH6, B3GNT3, HYOU1, CREB5, SOD3, CYBRD1, SUSD5, SLC34A2, DMD, SULF1, LRRC38, HEXIM1, RPS14, ZFP28, HNRNPA0, ACKR3, MGST3, MOB3B, WWC1, APLP2, RNF168, UPK2, GLI2, NAALADL2, COL9A2, PRCP, MPRIP, DSC3, ADGRV1, RGMA, INSR, GBX2, CLIC5, IFT25, KCNH5, ARL4D, CYP4B1, KIF3A, PLS1, MYORG, GPR27, NPR1, SCD5, PTPRF, UPP1, LIMCH1, TCEA3, NETO1, KGD4, OTULIN, ALPI, TRIM26, SECTM1, SLC22A3, EPB41L5, PRRC1, TMEM125, ZDHHC18, RYR1, PTMS, BRCA1, TFAP2A, TMBIM1, CAPZB, CRHR1, LARP1B, MAPK8IP1, WWC2, ZBTB40, CILP, ID1, CLDN6, DCTN4, SERINC2, SLC39A7, EOMES, HSPA4, PPFIA3, NASP, ZNF677, IL18, ACLY, SLC22A2, MARCHF3, TRHDE, GLMN, MLXIPL, KIF20A, FAT2, BRINP1, ATP6V0E1, ENC1, PCBD1, MAGEA3, SLC7A8, LMAN2, HES2, NCOA3, PREX2, AJAP1, MAGED1, CEP85, FOXD3, TAF11, A4GALT, ADGRL2, RAB25, TNNC1, FBLN1, TMEM45A, NXPH2, HTRA3, ZNF714, PHLDA3, MEIOB, FOXL1, PRRT3, MAMSTR, ATP5MJ, GBA2, ADAM12, ANKS1A, ADAMTSL1, CERS4, DOC2A, CUL2, CCDC3, ID4, FBLN5, EPHX1, PPP1R16B, CTDSP1, LAMTOR4, MSMO1, MFAP3, CDS1, ANO2, SLC2A3, ACAT2, CRABP1, SNX24, NYAP2, C5orf24, LONRF2, ZNF346, YIPF5, MTX3, FAM53C, ARPC4, DERL3, VDAC1, LLGL2, MID1, TSPAN17, TEX36, CAST, PHYHIPL, PRKAA2, MKRN3, LTBP4, CUTA, CANX, REP15, MUSTN1, GGH, STARD4, CYB5B, FCHO2, TESC, EPB41L4B, GRIA3, PHETA2, KIF13A, SNAPC3, BMPER, KLF12, ANKRD34C, SRI, CSRP1, CDH15, SORCS2, GRHPR, TEAD3, ANOS1, TMEM161B, HAUS6, CD9, FAM13B, GREB1L, ZFAND3, GALNT4, UBE2QL1, LRRC42, PRDX2, NEU1, NRXN3, LPIN3, FGF12, LITAF, TMEM132D, PLLP, C1QTNF2, AKR1A1, ALPP, SVEP1, TINAGL1, APBA1, MAPK9, ABLIM2, GGTLC2, ABCA8, ADCY2, SNX2, GRIN1, PPP4R4, PCARE, PFKFB3, TMEM222, PDE9A, SGIP1, FAXC, MKRN2, BARX2, GPR45, PALLD, OCA2, SVIL, SLITRK4, TJP3, ESR1, TGFBR3, GNA14, LMNB1, NUDT3, CREB3, CTNNA1, SEC24A, ESR2, VGLL4, ATP5IF1, KIAA1549L, SPX, BARHL2, PCSK9, ZFYVE9, FBLN2, ZNF560, CYP26B1, CRYBG2, GALR2, ILRUN, UBE2B, MTCH1, NFYC, DNMT3B, ADAP2, BLVRB, GABRG3, CCSAP, ELFN2, JADE2, POU5F1, CYFIP2, BICD1, EFNA5, FBXO42, SLC25A25, STK17A, SGSM1, TBC1D15, LNPEP, KCNJ12, FCHSD1, ZNF469, DDAH2, SLC22A31, RNF130, SAR1B, KHDRBS2, TMPRSS2, SLC20A2, RAB39A, RGP1, H1-6, WDR20, RRAGA, VAX1, DCLK2, ZNF850, HSD17B4, NEGR1, ABHD12, IL36RN, ITGB2, MKNK1, MAPK13, DMRT2, JUP, SZRD1, SLC6A11, DIAPH1, SYTL3, NECTIN1, NR6A1, CDC6, NELFE, NELL2, LGR4, MRPL37, SDC1, CXCR4, TNFSF9, HLA-F, MS4A12, CYP8B1, SLC1A1, ARHGAP31, C8orf34, SMR3B, G6PD, AFF1, SLC2A10, GRK6, BLTP3A, PRUNE2, FAT1, APLP1, HOXA9, PDE8B, RERE, MANEAL, SFT2D2, NDST1, ZBTB22, ECHDC2, SLIT3, SEPTIN5, APBB3, PDE3A, FLT1, SAMD5, ZNF608, IL10RA, TAOK3, JCAD, TTC39B, MAPT, RACK1, HK2, UBASH3B, GPR160, TNFSF4, DVL2, PYGB, HEYL, TPRG1L, ITIH5, ANKS1B, HOXD11, SLC6A9, PASD1, IGFBP7, PCDH8, ADRA1B, EMP2, COL4A4, FGFR4, ZNF492, TMEM178A, TSHR, S100A2, HINT1, MAP3K20, RASGEF1C, IK, VGLL2, KLF11, UQCRQ, MGST1, CMTM8, PTK7, DDX11, ERG28, QRFPR, F2R, GALNT13, HEY2, DNAJC6, OSR2, RAPGEF3, TWSG1, ZFP62, CNN1, IGFBP5, TRAM1, NDC1, IGSF3, NCS1, SEMA5B, ZNF354A, ISM2, SLC12A2, PON3, BHMT2, ACOT7, DEPDC1B, KLHDC3, ADAMTS14, NPM1, UPK3B, HCK, PPME1, RPS18, TUBB2A, TCF7L1, TLN1, SLC35A3, FADS2, PRDM6, FGFR3, OGFRL1, EYA2, RASGRF2, SERTM1, PPFIBP1, AGPAT1, KCTD12, SLC8A1, LTBP1, GFPT2, C7orf57, CEP164, ARHGEF17, ANK1, RGS7, DLX3, TBCA, KLHL13, PIEZO2, FLT4, PGM1, TM4SF19, RAB4A, ARC, POR, MYL9, SPOPL, CYB5A, NOTUM, HOXD10, ERVV-1, MAPK14, TMTC1, NHSL3, KCNA7, TMED7, SLC2A14, FUT1, RTBDN, SEMA4F, QPRT, FOLR1, TMEM54, PTPRD, SYNE2, ABHD15, KIT, GBP1, BRPF1, RS1, GABBR1, P2RY8, MGAT1, TNNT2, MFGE8, PIERCE2, SLC5A12, JPT1, ERMP1, RASIP1, BIN1, GATA3, GAB1, CSRP2, STX11, DUSP3, ANG, ADAMTS16, ARNT2, CEP78, DMRT3, NKX2-3, NID2, GJA3, ABLIM3, TMPRSS6, CDX2, DIP2C, TRIM2, RHOBTB3, H1-5, HAPLN1, ULK4, M1AP, CAPN9, RASD1, PRSS22, ASB2, TCHH, EPB41L3, NRG1, AMIGO2, LEMD2, NKX1-2, GRIN2D, SSX1, MELK, MAPK10, NRN1, CKMT1B, UPF3B, ENAH, SRA1, IGFBPL1, RAB32, TEAD2, TKT, PER3, SLC23A1, REEP2, KCNIP1, IL17RC, IL1R2, PTGES, SNRPC, FAAH, EZR, AMOTL1, TMCC2, SCML2, YIF1B, RUSC2, ANKRD29, FGD3, MSX2, GDA, PRPF38A, RIOK2, TRIM7, WIPF1, CPT1A, ZNF716, SERBP1, PBX4, ZMYND11, DOCK8, YBX2, NDUFS5, ZSCAN31, HOMER1, RALY, PNKD, MISP3, DMXL1, ZFP30, PPARGC1A, CBX6, FER, ABLIM1, UBAP1, AKIRIN1, KANK3, CCNG1, BTNL9, SLC38A9, COA7, UNC13B, MTHFR, CITED2, SYT17, SLC16A12, ALPK2, ADGRG5, BST2, CUX1, LDLRAP1, TGFB2, FOXD1, ZNF436, UBE2D2, L1CAM, ST8SIA2, GLP2R

Column: NIHMS1727190-supplement-3.xls-Upregulated_in_UWB1_289BRCA1MUT-Supplementary_Table_S2_related_to_Figure_1_Significantly_upregulated_and_downregulated_proteins_in_BRCA1-deficient_cell_lines
Caption: by forced expression of BRCA1WT (Figures 1B, 1C, S1A, and S1B; Tables S1 and **S2**)
Genes (835): CAVIN1, MUC1, CTSC, TNS3, NME2, RPS10, AXL, RAB3B, MAGED2, TUT7, ALDH1L2, ZFTRAF1, SPOUT1, OTUD4, CORO1B, PBXIP1, DTX3L, PSMD9, FBLIM1, MRPS34, SSRP1, SLFN5, HECTD1, C11orf68, TATDN1, DNAJC13, METTL1, FAM120A, AGK, HMGB1, TM9SF2, DERA, C1orf35, LYPLA1, NFKB1, RHBDD2, EML3, CST6, RPL27A, MRM1, CKAP4, CRIP2, MSN, GSN, COPG1, MACROH2A2, UBE2E1, ECPAS, DPP7, TCAF1, SCFD1, MAN1B1, ADA, NDUFAB1, TOMM34, CTSL, TIMM44, ERLEC1, MYO1D, COL8A1, MYO1C, RABGGTA, HIBCH, PCCA, EXOC4, PARL, CD59, DENR, NFKB2, HSPA13, CAPN2, HECTD3, PHPT1, TUFT1, PRKDC, HPS3, CTTNBP2NL, ARHGAP29, PDCD6, MTIF2, FKBP7, ERO1A, PTGR3, ITGB4, TTC27, ANKRD28, KIF13B, LRCH4, CCNB2, QNG1, LAMTOR3, INTS11, APP, SCRIB, FERMT1, DPYSL3, MRPL4, TPP1, SDCBP, HACD3, CTSA, TSC2, ECT2, VARS1, PPA2, SHPK, HNRNPLL, DBN1, PPM1F, TUT1, MTDH, HDAC7, GFUS, SLC30A9, UBA6, CAPN5, ARFGAP2, CTSD, NEK9, MYO1B, PTGS1, VPS25, ANXA3, INTS10, UBA5, VIPAS39, TFB1M, PYCARD, IARS2, ANKFY1, NCEH1, GALE, EHD1, HMGCL, DNAJA4, ITGA2, ITGA3, MACC1, MPDU1, CTHRC1, GTF2I, AFAP1L2, DECR2, MTR, UAP1, DHODH, PIK3R4, REEP6, ZNF512B, NAGA, TWF2, SLC16A3, MIF4GD, ALDH16A1, USP11, SDHA, STAT3, PADI2, PITPNA, GLB1L2, KIF1A, ITPA, AHNAK2, XPO5, PSMF1, PLEKHA2, MYH9, KNTC1, SSH3, CAMK2G, ARL1, GPHRB, ARHGAP4, GFM1, CORO1A, RPS12, ASPSCR1, ZYX, FBXL18, PAIP1, TAP1, MRPL39, CTSZ, NUDT1, SRM, TUBA1A, AGO2, EXOC1, ATIC, IFI35, SNX9, DNASE2, DHPS, RIN1, TRIP10, ABR, ACY1, TFCP2, SPAG9, SLC43A3, CLTC, PTRH2, TRIM25, ACBD3, RAB3GAP2, SHMT1, CCDC90B, CD40, SRGAP2, UBR1, DLD, SUN1, VPS51, CLIP1, COL18A1, SIN3A, PTK2, ARHGAP17, VAT1, FASTKD4, ICA1, TEX10, ACTR1B, RASAL1, CSTF3, ANXA7, GGH, LCN2, TGM1, GSTM3, PLCB3, VIRMA, TUBB3, EXOC2, CLDN3, NCOR2, RPN2, GOLPH3L, IDH2, RNF213, BCS1L, FNDC3A, EIF4A2, TTC39C, INTS4, TEX264, VPS33B, SERPINB1, LRRC59, CBX4, GHITM, HIBADH, DOCK1, PTDSS1, AMPD2, PARP1, TYSND1, MUC4, POGLUT1, WIPI2, FUCA1, CMBL, EGFR, ADPGK, CASP8, PFKM, FN1, NIT2, SCAF8, CD81, PIGK, PHYHD1, INTS2, LGALS1, OXR1, TP53I3, PYCR2, DCXR, TMED3, AIDA, HACL1, SERPINI1, NAA20, ASL, NHERF2, SUPT16H, GLUD1, MISP, THRAP3, CYTH2, WARS1, CCDC71L, EHD2, C8orf33, CORO1C, ACOX3, TRIM56, NAA25, GUF1, HPCAL1, TAF10, TRMT1L, TNIK, NMI, CASP4, TUBGCP3, RELA, BID, HLA-A, YLPM1, WDR82, RFX5, MSI2, DNAAF5, QTRT1, AHCYL1, EFHD2, PDP1, GHDC, SMCHD1, ABHD10, MRPL17, PDLIM2, DHX37, H6PD, EXOSC10, TST, LTN1, ALDH2, ALG11, ACADVL, CHD3, PYGL, ACAD8, SART3, THNSL1, HIP1R, ATP9A, TIMMDC1, LCP1, CYB5R1, COX11, DDX55, MAL2, MLEC, FAHD2A, DUS3L, NLRX1, MYEF2, UTP20, NUDCD3, CIRBP, MAPKAPK5, CAP2, KIF1C, TOR4A, EPRS1, ARL6IP5, ANAPC5, INPP4B, LYPLAL1, TBC1D5, GAK, MED7, CPOX, BCKDHB, SIPA1, VCPIP1, GNAS, STEAP4, APOOL, MPI, VPS8, CNPY3, SCPEP1, WDR18, COMTD1, ITGB8, SEC16A, PSME1, SMARCD1, DNM1, NUP210, BUD23, SUN2, COG8, ARHGEF11, PARP4, ACAD10, GUK1, MRPL15, VKORC1L1, MCTS1, TUFM, IGF2BP3, PTPN11, CD44, FAM114A1, DARS2, CNOT12, L1CAM, RRP12, SPARC, MROH1, SYTL2, TMT1B, DECR1, FLNC, CC2D1A, PTPMT1, RAB3GAP1, CARS1, SH3BP1, DGKA, NDRG1, GET3, TSLIG3B, IQGAP1, NEK6, NAP1L4, EPPK1, PLEC, PPP1R14B, VARS2, PAXX, DDX28, ANKRD13A, MRM3, ARMC8, ARHGEF1, DHRS4, STK10, CDA, ATRX, ZDHHC5, PNPT1, EXOSC2, ARAP1, PHLDB1, GALNT6, FLNB, STARD10, ITGB6, OSBPL2, IFIH1, NIPSNAP2, TAGLN2, LCK, NUBP2, MACROD1, EXOSC6, TANK, MRPL55, PLOD2, TOR1AIP1, ACSF3, MAN2B1, SMAD3, ESD, GALNT2, CORO2A, LAMC2, PPP3CA, SHMT2, CEP170, PMPCA, CCAR2, BCAP29, LGMN, ECHS1, C3, FUCA2, VPS4B, IFI16, ZWILCH, TRIOBP, PIGG, ASS1, PCK2, CTSS, TOP2B, XPC, GSK3B, RAC2, IPO4, CAV2, HELZ2, NSFL1C, LAMA3, ATP8B1, SQLE, HNRNPDL, EDC4, ANAPC2, NGRN, DYNLL2, HSPB6, MGLL, LGALS3BP, IMPACT, GTPBP10, SF3A2, MYG1, UACA, CHLSN, HDHD2, STAP2, ATP13A1, TBL1XR1, MOV10, COG2, VPS18, ELMO3, FSCN1, BRAT1, FIS1, TRMT1, C1orf116, POF1B, PXN, DNTTIP1, POMGNT2, RAB43, ACOT2, PLXNB2, SBDS, P3H2, BACC1, CHD1L, MGME1, ACSF2, TAPBP, RIPK2, RAB11B, MESD, DIABLO, CLPX, ASPH, RCN1, TAP2, LRATD2, CAV1, CHMP4C, SUMF2, DCDC2, GNPAT, TOM1, AIP, SMARCA1, ATL3, ATP1B1, PSMB8, CAMK2D, LYN, TOLLIP, FUT8, INF2, MYO10, WASHC4, TAX1BP3, ERLIN1, AHNAK, PUS7, CAPG, ARMC10, GAA, INTS1, LPCAT2, CYBC1, ATP2C1, SRPK2, EHHADH, NAGK, SDHAF2, UGGT1, RMDN1, GPR107, AKAP1, FKBP1A, CD74, CRIP1, RAP2B, SART1, ANKLE2, DDX19B, PFKFB2, CAPNS1, RTRAF, CTH, IMPA1, IMPDH1, DNAJC9, PDXK, AP1M2, GMPR2, PRMT5, COL6A1, RGS19, STXBP2, H1-0, OPTN, NUBPL, TMED10, RBM4, MYL6, RNPEP, GBA1, SP100, CLGN, EIF3B, GLB1, MYH10, RHOC, EHD4, PLOD3, ERAP1, CPVL, P4HA1, APPL2, SRR, PRMT3, ABHD14B, DDX42, IQGAP3, RBBP6, NUP214, ITCH, CDH2, GSTK1, ZHX2, GLTP, MYOF, RNH1, PTPN6, SPATS2L, CIT, DHX8, RCC1L, CNDP2, PISD, NT5DC3, IDH3B, ATP2A2, NOMO2, CTSB, PNPO, SOD2, TMEM237, EXOC3, HEXA, CRAT, BCKDHA, MAP4K4, TMBIM6, MCAM, PDF, OCIAD2, PREPL, SUPV3L1, RALB, ARFGEF1, FGFBP1, MINK1, SCRN1, GOLIM4, TRIM47, SFXN3, VPS11, BAG6, CYP2W1, GLOD4, DHX40, PFN1, GET4, DYSF, TKFC, DOCK9, WDR45, RFT1, LRRFIP1, TRA2A, PML, OPA1, EIF3G, RBKS, PPP3R1, PHLDB2, SACK1H, GOSR2, NNT, CSK, GLA, PAPSS2, DNAJC10, CORO7, LARS2, MARCKSL1, MGMT, TELO2, BRD3, VAPB, GTF2E1, GCDH, ARFGAP1, PKP3, COTL1, ABCD1, WDR44, GOLPH3, TMEM43, DPP3, PGPEP1, WDR77, AK1, DENND3, ATP6V1H, GUSB, SQOR, ASAP1, PIGS, HSP90B1, CYP4F11, GSDME, RPUSD2, DGAT1, TAGLN, RABL6, MRPS22, LZTFL1, VIM, S100A6, PTGR2, MRPS25, TUBGCP2, DDX6, SRCAP, PLPBP, MELTF, ASH2L, NPEPL1, SEC24D, AFG2B, CDC42EP4, HMGN5, MICAL2, SNUPN, HSPB1, IBA57, DAGLB, MVP, MBOAT7, POM121C, MCM5, SMG8, TUBB6, B2M, TMOD1, TNFAIP2, TFPI2, DIAPH2, L3HYPDH, HNRNPA2B1, PBDC1, XIAP, SURF1, VANGL2, CLTA, ZFP36L1, HMGB2, PUS1, HM13, HNRNPUL2, TOX4, GNAI2, PTCD3, SCYL2, MEAK7, TBC1D2, CAVIN3, ZNF185, SH3KBP1, PTER, GALNS, TTLL12, TRIO, TES, PPP4R3B, ARPIN, NFS1, YWHAH, KCNAB2, FN3KRP, HOMER3, TMED1, OAS3, STX5, KNOP1, ALG1, STRN3, GPT2, RNASET2, GNB4, ABTB2, ISYNA1, TFB2M, GATD3, ZMYND8, RTCB, S100A1, ZKSCAN1, PPIL3, LAMB2, SLTM, OSBP, FAH, CHD2, ANXA1, ABCF3, COASY, SPTBN2, BCAM, CYB5R2, PXK, AGA, CTPS2, MYBBP1A, ITGA6, GDPGP1, SDSL, MAP2, ITGAV, PRPSAP1, TGM2, DPP9, EXOSC7
